Paper: PMC8792443
Gene lists read by software from the paper's tables and supplementary files (Rummagene). Names were converted to human gene symbols, whatever the organism studied; row order is not kept.

Column: NIHMS1761793-supplement-1.docx-1-Target_Gene
Caption: three different donors with varying age, gender and BMI, to account for person-to-person variations (**Supporting Table 1**)
Genes (8): AHR CYP3A4 GAPDH CYP2C9 CYP2E1 CYP1A1 NR1I2 CYP2B6

Column: NIHMS1761793-supplement-1.docx-3-CYP450
Caption: three different donors with varying age, gender and BMI, to account for person-to-person variations (**Supporting Table 1**)
Genes (7): AHR NR1I2 CYP2E1 CYP2C9 CYP1A1 CYP3A4 CYP2B6
